Paper: PMC8917917
Gene lists read by software from the paper's tables and supplementary files (Rummagene). Names were converted to human gene symbols, whatever the organism studied; row order is not kept.

Column: ajpheart.00612.2021.nxml--Unnamed_0
Caption: proteins that best predicted survival (lowest AIC, highest adjusted R2) were A2M and EAF1 (**Table 2**)  Plasma proteins in MI day 3 plasma that predict survival and day 7 dilation and tracked with day 3 dilationMI survivalA2MEAF1D3 diastolic volumeAPOBEC2RanBP2FMNL2CD40LASB17Vmn2r106D7 diastolic volumeNUDCD3KIF3CATP6V0D1C7MYO1AUBIAD1CEP131
Genes (14): A2M, APOBEC2, ASB17, ATP6V0D1, C7, CD40LG, CEP131, DIO3, EAF1, FMNL2, KIF3C, MYO1A, NUDCD3, UBIAD1
